Gene lists read by software from the paper's tables and supplementary files (Rummagene). Names were converted to human gene symbols, whatever the organism studied; row order is not kept.

Genes (130): ACVR2B, ADORA2B, APEX2, ARID1A, ATP7B, AURKA, AURKB, BRCA1, BTC, C1QBP, C1S, CASP1, CBLL1, CCNH, CD1C, CD44, CDK1, CEP55, CFP, CHAC2, CHEK1, CHPT1, CKS2, CLEC10A, CMA1, CPA3, CPT1A, CTSG, CXCR3, DDX39B, DGKA, DHRS3, DLX2, DNM1, DUSP9, EDN3, EFNA3, EIF4G3, ENO1, EVX1, EXO1, FBN2, GABRA3, GCLM, GCSH, GPT2, GPX5, GREM2, GSDMC, GSS, GSTK1, HAS2, HELLS, HLF, HSF1, IGF1, IL17B, IL18, IL1R1, IL6R, ISCU, ITGA10, ITGB7, JRK, LHX9, LIPT1, LRRC17, MAD2L1, MEDAG, MEX3A, MSH6, MUC1, MYBL2, MYH11, MYOC, NCOA4, NCOA6, NFYA, NLRP2, NMI, NNAT, NOX5, NRXN1, OIP5, P2RX7, P2RY13, PAK3, PARP1, PBK, PC, PGD, PGK1, PLCG1, PLCG2, PLIN2, PPP2R2B, PRC1, PRKCB, PRP4K, PRSS35, PXDN, PYCARD, PYGB, RAC3, RAD54L, RBM15, RFLNB, RPL8, S100A2, S100A9, SCUBE3, SERPINE1, SERPING1, SLC25A28, SLC26A7, SLC2A1, SLC48A1, TACR1, TARDBP, TERT, TK1, TNF, TNFSF14, TRIP13, TSPAN7, TTC3, UBE2T, WDR4, XPA, ZC3HAV1L
Column: 12672_2025_2587_MOESM6_ESM.xlsx-Table_S6-Unnamed_3

Paper: PMC12104128
